Paper: PMC8918734
Source: Rummagene, which extracts columns of genes from supplementary tables. Genes are given as human symbols even where the study used another organism, and not in the table's order.

Column: fgene-13-843014.nxml--Disease
Caption: and neurodegenerative genetic disorders (review in Malik et al., 2021a; Depienne and Mandel, 2021; **Table 1**)  Repeat expansion diseases, sorted by their proposed pathogenic mechanismXYLT1FMR1AFF2CSTBGLSFXNTAF1HOXD13RUNX2HOXA13FOXL2ZIC2ARXSOX3PHOX2BPABPN1ARATN1HTTJPH3 ASATXN1ATXN2ATXN3CACNA1AATXN7ATXN8TBPPPP2R2BNOTCH2NLCLOC642361LRP12GIPC1C9ORF72NOP56BEAN1RFC1DMPKCNBPTCF4SAMD12STARD7MARCHF6YEATS2TNRC6ARAPGEF2ATXN10DAB1
Genes (37): AFF2, AR, ARX, ATN1, ATXN1, ATXN10, ATXN3, ATXN7, CACNA1A, CNBP, CSTB, DAB1, DMPK, FOXL2, FXN, GIPC1, GLS, GP1BA, HOXD13, HTT, JPH3, MARCHF6, NOP56, NOTCH2NLC, PABPN1, PHOX2B, PPP2R2B, RFC1, SAMD12, SOX3, TAF1, TBP, TCF4, TNRC6A, TWNK, YEATS2, ZIC2
